Paper: PMC13657826
Source: Rummagene, which extracts columns of genes from supplementary tables. Genes are given as human symbols even where the study used another organism, and not in the table's order.

Column: tcr-15-9-684-supplementary.pdf-0-Transcript
Genes (19): ACTL6B AMER3 APLP1 CDK5R2 CHGA CPLX2 GJB1 JAKMIP1 KCNH6 LRTM2 NMNAT2 NRSN1 PCDH9 RAB39A SCG3 SYT4 UNC13A UNC79 XKR7

Column: tcr-15-9-684-supplementary.pdf-1-ENAM
Genes (7): CHGB DISP2 JAKMIP3 PPP2R2C PRLHR UCN3 UNC5A

Column: tcr-15-9-684-supplementary.pdf-5-Gene
Genes (8): BTLA CD274 CTLA4 HAVCR2 IDO1 LAG3 PDCD1 TIGIT

Column: tcr-15-9-684-supplementary.pdf-5-Label
Genes (5): BTLA CTLA4 IDO1 LAG3 TIGIT
